Paper: PMC9398881
Source: Rummagene, which extracts columns of genes from supplementary tables. Genes are given as human symbols even where the study used another organism, and not in the table's order.

Column: GR2022-3483498.pdf-7-EPHX1
Genes (5): MS4A7, CTSL, CLIC6, CD69, LMO3

Column: GR2022-3483498.pdf-7-CTSL
Genes (5): LMO3, CD69, MS4A7, CLIC6, EPHX1
